Gene lists read by software from the paper's tables and supplementary files (Rummagene). Names were converted to human gene symbols, whatever the organism studied; row order is not kept.

Genes (13): ALDH1A1, CD24, CD44, CDH1, CDH2, EPCAM, HPRT1, KRT19, KRT8, PTPRC, SPARC, VIM, ZEB1
Column: 12885_2017_Article_3385.nxml--ENSEMBL_Gene_ID
Caption: The mRNA panel consisted of **1**  mRNA panel used to analyse cell mRNA transcriptsENSG00000170421ENSG00000171345ENSG00000119888ENSG00000039068ENSG00000026025ENSG00000170558ENSG00000148516ENSG00000272398ENSG00000026508ENSG00000165092ENSG00000113140ENSG00000165704ENSG00000081237

Paper: PMC5452374
